Paper: PMC7811235
Gene lists read by software from the paper's tables and supplementary files (Rummagene). Names were converted to human gene symbols, whatever the organism studied; row order is not kept.

Column: 12967_2021_2702_MOESM1_ESM.docx-0-Gene_symbol
Caption: Fluid database as they were studied much more in literatures. Finally, a total of **1**  Additional file 1: Table S1. 111 candidate proteins for proteomic analysis
Genes (111): FETUB, ADRB1, DRD3, HTR1B, CFD, SLC1A4, F2, ORM1, TTR, CNR1, GRIN2B, PROZ, GNAL, GLUL, APOA1, SHBG, HTT, SELP, GRIN2A, HBA1, GSK3B, SERPINE1, COPA, CCL11, CXCL8, CPLX2, IFNG, IL1B, PRKACA, SLC6A3, CD40LG, NOS1, DBH, FGF2, TH, A2M, SERPINA7, DRD2, GH1, MAOB, IL1A, IL7, HTR2A, GP1BA, F7, IL2, MMP2, HTR1A, PRPF19, PROC, DRD1, IL12A, SLC1A2, SLC18A2, HOMER2, MMP9, FBLN1, TNF, GABRA3, OPRM1, SELENOP, TPH1, GDNF, GRIN1, HTR2C, DRD4, GNAS, IL15, SLC6A1, MAOA, CRP, HTR3A, GABRA5, TNPO1, FGFR2, GABRA1, IL6, CSF2, DDC, COMT, GABRA6, LBP, B2M, BDNF, GAD2, GRIK3, GRM1, HCRT, DTNBP1, TF, INS, GRIA1, HGFAC, P2RX7, PROS1, ADRA1A, TNFRSF1B, TACR1, ZKSCAN1, CTSB, CCL2, HTR6, FGFR1, GLDC, NTRK2, IGFBP3, GAD1, IL4, HTR5A, GABRA2, SLC1A3
